Paper: PMC4507807
Source: Rummagene, which extracts columns of genes from supplementary tables. Genes are given as human symbols even where the study used another organism, and not in the table's order.

Column: NIHMS664243-supplement-supp_table_1.xlsx-A375_6h_TF-A375_cells_treated_with_0_1µM_vemurafenib_in_vitro_for_6h
Caption: genes were enriched for transcriptional regulators (Fig. 3a, b, Extended Data Fig. 3a, b, **Supplementary Table 1**)
Genes (51): ZFP36L2, ETS1, RELB, FOXC2, HOXB2, BARX1, SOX2, MAFF, ZBTB38, HR, ARNT2, HOXA3, POU6F2, HOXA1, ETV5, RUNX3, MYC, ETV4, CSRNP1, SOX11, HMGA1, MAFK, ZFP36L1, TGIF1, TFAP2B, TFAP2C, ZFP42, OLIG2, FOSB, NR5A2, NR4A2, ETV1, NKX2-5, EGR3, TSC22D3, FOSL1, PPARG, HOXB8, BHLHE40, JUNB, EGR1, CREM, FOXD3, PRRX1, ZEB2, NR4A1, SALL1, SOX13, ELK3, EN2, DMRTA1

Column: NIHMS664243-supplement-supp_table_1.xlsx-A375_48h_Extracell_R-A375_cells_treated_with_0_1µM_vemurafenib_in_vitro_for_48h
Caption: genes were enriched for transcriptional regulators (Fig. 3a, b, Extended Data Fig. 3a, b, **Supplementary Table 1**)
Genes (398): CDCP1, COL18A1, PAPLN, ACE, ADCK1, NRG1, COL9A3, SERPINE2, SORL1, NPTXR, LEPR, ENTPD6, F8, CFI, CA11, PCYOX1L, IL15RA, GDF11, PVR, APOL6, LAMB2, MMP19, SMC3, PTPRZ1, COL16A1, SEMA3A, PSAP, VWF, CPN1, F12, TNFSF4, BMPER, IGFBP3, FJX1, FGFBP1, SSC5D, PLA2G15, GALNT13, C15orf61, CNP, TGFA, SERPIND1, CHADL, LIFR, MUC15, STC2, CTHRC1, LOXL3, FLT1, CCL28, PCOLCE, C14orf93, UCN2, FGF12, SEMA3F, COL24A1, APOL1, VLDLR, APOO, LAMA3, DIPK2A, C1R, CLEC11A, ZNF492, LY6K, FAM20C, SFRP1, FLT3LG, LTBP1, INHBA, NXPE3, C1RL, BGN, PTHLH, CXCL1, RTEL1, TIMP2, PLAUR, C1QTNF1, LDLR, NXPH4, METRN, ENOX1, MST1, IGFBP4, ERAP1, ULBP2, CMTM3, LGI3, SEMA3C, DLL1, FGFBP2, COL4A2, COL9A1, EFEMP2, COL28A1, C3, CNTN4, CHI3L2, THBS4, TNXB, NHLRC3, PDZD2, DKK3, LRP8, CXCL2, TGFB2, MASP2, SECTM1, HSPD1, CALM2, ZP1, CD44, PRSS35, TIMP1, EYS, SULF1, NID1, PCYOX1, GNAS, COL11A2, EDEM2, ESM1, MMP24, COL14A1, ANGPTL7, ADAM23, C1orf56, MMP25, PLTP, GABBR1, KIRREL3, NPB, PCSK5, CCN5, C18orf54, IL24, SEMA3E, MMP16, CCN6, PCDHA13, IL17D, COCH, ENPP5, IL13RA2, GNPTG, FAM20A, FST, IL10, APOL3, NPTX2, UCN, MMP14, DDR1, APOD, PLXNB1, VASH1, IL16, MUC20, XYLT1, OLFML2B, LIPC, FBN1, MMP3, AEBP1, DST, PMCH, EMILIN1, GLIPR2, EPOR, LPL, COL27A1, CCL2, HGF, FREM2, SCRG1, MANF, PLAC9, RAB35, SCPEP1, LAD1, CMTM5, PXYLP1, DHRS13, IL4R, OLFML3, SULF2, CLCF1, ANGPTL4, ADAM12, TIMP3, TNFRSF1B, BMP8B, UTP11, AMACR, TAC1, AGRN, ITIH4, CTSK, ARSK, COL15A1, LGI4, CCDC80, ADAMTS7, ADAMTS10, TAFA3, THBS3, PROS1, MMP2, DAG1, ENTPD1, AZGP1, PRSS27, NTNG2, C2, BDNF, SERPINF2, MATN2, TREM1, SERPINF1, IL19, ARB2A, ABHD15, ST3GAL1, CXCL3, PLA2R1, BMP4, CTSS, CHL1, STC1, THBS1, MAN2B2, VEGFA, DHRS11, IGFBP5, MMP11, HDGF, SAMD1, BTC, TGFBR3, ENDOD1, GRN, C1QTNF6, ANTXR2, MMP1, OLFML2A, COL8A1, SOD3, FLRT2, LIF, VGF, FGF1, PRELP, LAMC1, TFPI, VIT, ACP3, TGFBI, ENPP2, FAM3C, SCUBE3, IL12A, MGAT4A, RAMP1, COL4A4, BCHE, EGF, VWA1, EPDR1, MMP17, MMP8, PRDX4, BTD, COL13A1, ITFG1, THSD4, COL5A1, FKTN, WNT9A, EXTL2, SPP1, CFB, ADAMTSL4, CD27, LOXL4, A1BG, CRTAP, MGP, LAMA5, CRISPLD1, LGALS3BP, CMTM7, PCDHA8, IL1A, SAAL1, CNPY4, CPE, CALM1, CALU, C1S, FLRT1, CLPS, IGFBP7, C1orf54, AMY2B, HSPG2, ADAMTS17, ACTN1, HAPLN1, COL4A5, EOGT, SERPINA5, LUZP2, BMP2, BMP1, PCDHA1, CD59, EFNA5, TFF3, THBS2, APOLD1, ECM1, TF, BRINP3, LAMB3, GPC6, PXDN, SELENON, SPATA6, LAMA2, JAG1, COL9A2, TINAGL1, COLQ, COL7A1, NTN1, PLA2G7, ERBB2, COL5A2, COL6A2, FSTL1, TCTN1, PPIA, EFEMP1, ITIH5, NMU, GAL, TNFSF12, SRGN, LUM, TFPI2, ADM, SERAC1, B2M, PCSK6, MUC1, LFNG, SMOC1, NDP, STX1A, LY96, QSOX2, MR1, ACTN2, PCSK1, SCG2, CTSD, LAMC2, SERPINI1, PLIN2, CCN4, MIF, SMPD1, ACTN4, MMP15, CFH, ADAMTS15, CBLN3, GLB1L2, ADAMTS1, F2RL2, ARSA, IL11, ANGPTL6, IL6R, DKK2, COL6A1, GGH, CTSL, MSLN, TCN1, C2orf69, PCSK2, TFRC, ADAMTS13, CXCL8, SELENOP, SPOCK3

Column: NIHMS664243-supplement-supp_table_1.xlsx-Colo800_48h_Extracell_R-Colo800_cells_treated_with_1µM_vemurafenib_in_vitro_for_48h
Caption: genes were enriched for transcriptional regulators (Fig. 3a, b, Extended Data Fig. 3a, b, **Supplementary Table 1**)
Genes (420): MASP2, BGN, MUC7, NTN4, LCN2, CALR, A1BG, F8, DHRS13, C2orf69, IGFBP5, COLQ, SERPIND1, STC1, C1QTNF6, GPC4, LIFR, FAM131A, EGFR, APOL1, SCPEP1, C1S, FGFBP2, SERPINF1, C16orf89, IFI30, TNFSF4, BCAN, ENOX2, FJX1, HDGF, GATD1, CCL2, AGGF1, TUFT1, OLFML2B, TIMP2, CST1, F2RL2, CRIM1, C3, FURIN, CEACAM1, IGFBP6, MMP19, VEGFB, PDGFB, ANTXR2, FGF1, C1QTNF1, LTBP1, NRG3, TGFB3, AZGP1, IL6ST, PVR, PRSS12, LGI4, LIF, COL16A1, FCRLA, HAPLN3, F3, ST3GAL1, DHRS11, PNLIP, MATN3, ANGPTL7, ULBP2, SSC5D, NDP, TF, PLA1A, APOE, MMP3, BMP7, COCH, LAMA5, LAD1, ENPP1, PRXL2A, PLTP, SCG2, CMTM7, CD44, MST1, FST, IL17D, CRISPLD2, ADAMTS1, C1orf54, TNFSF12, ACTN1, CGREF1, RNASET2, SERAC1, MGAT4A, MMP2, SCUBE3, AGRN, TNC, LAMA1, ADAMTS7, PROS1, NPC2, SEMA3C, SERPINA5, DKK3, PMCH, C1QL4, CYTL1, ITIH4, CHL1, GGH, SEMA3A, TCN2, COL27A1, NMB, B2M, EPOR, APOC1, PRRG4, APOD, LY96, GRN, CD27, FSTL1, NHLRC3, FAM3C, HPSE, TGFBI, WFDC1, PLAT, SPINT1, COL4A1, BMP8B, NPPC, AMACR, GABBR1, MICA, MIF, AKR1B1, PDZD2, HHIP, CXCL1, KIT, LDLR, MUC20, EMILIN3, CCL28, HSD17B12, RNASE1, NELL1, F12, FLRT3, CHI3L2, IL24, ENTPD6, ANGPT2, CTSL, CRTAC1, CLCF1, SERPINE1, QSOX2, PRSS23, DDR1, GAS6, BMP1, COL12A1, IL33, ARSK, INHBA, EFNA5, HMCN1, SFRP1, FBN2, FRAS1, SERPINB2, MAN2B2, COL5A1, FAM20C, COL4A5, MANF, GDF15, ADCK1, LNPEP, IL1RAP, IGFBP4, LOXL3, COL24A1, CD59, HEG1, PGF, PEBP1, LUM, TFPI2, ANGPT1, PSAP, PLAC1, ACTN2, ADAM23, ADAMTS15, KCP, THBS3, LAMB2, TNFRSF25, CST7, COL22A1, ADAMTS4, TINAGL1, EGF, SCRG1, PRDX4, COL7A1, ENG, EOGT, COL4A4, CTSK, FREM1, TAC1, NRP1, ADAMTS3, PLIN2, ADAMTS5, SAA1, NPB, IL15RA, SPATA6, LYNX1, MR1, IGFBP3, ALDOA, ACP3, TFPI, EFNA4, CX3CL1, ANGPTL1, IL11, DIPK2A, SERPINE2, SOSTDC1, GLA, HMOX1, CHADL, LYZ, EMILIN1, SPOCK2, SEMA3G, PCOLCE, MMP17, B4GALT1, UCN2, MMP16, CTSD, MMP24, ERBB3, AMY2B, LGI3, GNPTG, LRP8, PLA2R1, ADAMTS14, ADAMTS16, CALM2, CCL20, SRGN, C1QTNF3, IL1B, CNP, SAAL1, F2R, ITIH5, THSD4, LAMC1, IL13RA2, EPDR1, TCN1, APOO, EXTL2, C5, EPHA3, GHR, NRG4, DKK1, SORL1, PPIA, GPI, TGFBR3, CFI, BCHE, LAMA3, UTP11, LRSAM1, MATN2, TXNDC16, FLRT2, TNFSF9, LOX, MFAP2, MYDGF, SERPINA3, COL9A3, PLAUR, LRCH3, FN1, SEMA3B, ABHD18, CMTM6, GLIPR2, ICAM1, ADM, APLP1, LPL, FLRT1, CXCL8, CLU, DST, CTHRC1, PLA2G7, DGCR6, GDF11, CCN1, NXPE3, CALU, CA11, VWF, ADAMTS13, IL12A, P3H1, SMPDL3A, PCSK1N, MGP, COL13A1, FGFBP3, MMP11, SFTPC, KITLG, CMTM8, ADAMTS12, VGF, FBN1, CD109, THBS4, CMTM5, LAMA4, COL4A2, CCN5, COL8A1, OLFML3, NUCB1, PRELP, PCOLCE2, THBS2, FSTL4, IL34, IGSF10, FLT1, C1QL1, MUC5B, CASP1, COL19A1, PRSS27, STC2, CCL18, PDGFA, STX1A, TIMP1, C2, HSPD1, CRELD2, ACTN4, LOXL2, WNT4, CDCP1, FGF2, CCDC126, TFRC, LOXL4, COL15A1, MMP1, TIMP3, SCG5, COL11A2, SOD3, CSF1, PDGFD, GDNF, PLXNB1, VEGFA, CCN2, SCG3, EMID1, ADAMTS17, NAV2, TGFA, LIPG, LAMB3, ARB2A, PRSS33, HHIPL1, COL5A2, GLIPR1, APOLD1, ISLR, UCN, ENPP5, ARSJ, SPOCK1, EDIL3, TNFRSF1B, CST2, C18orf54, A2M, ENOX1, MMP8, ARSA, LSR, ADAMTS9, CPN1, APOL3

Column: NIHMS664243-supplement-supp_table_1.xlsx-UACC62_48h_Extracell_R-UACC62_cells_treated_with_1µM_vemurafenib_in_vitro_for_48h
Caption: genes were enriched for transcriptional regulators (Fig. 3a, b, Extended Data Fig. 3a, b, **Supplementary Table 1**)
Genes (376): CXCL8, CTSK, ANGPT2, LAD1, PTX3, APOE, ALDOA, MAN2B2, PVR, MYDGF, MMP19, WFDC1, TNFRSF25, MFGE8, COL16A1, CX3CL1, VTN, SEMA3D, BTD, IGLON5, TIMP2, COL7A1, C2orf69, GGH, SORD, ADAM12, FREM1, F2R, SRPX2, ACTN1, LEPR, ACTN2, UTS2B, VIT, PRELP, FGF1, HYAL3, WNT10B, SFTPC, LDLR, MEGF6, CTHRC1, CHRDL1, TNC, CCDC126, COL24A1, FST, LGI3, SAAL1, TNFRSF11B, PPIA, SLC1A3, IGFBP7, SCPEP1, SFRP1, TGFA, TAFA3, ZFP91, LAMB2, EPHA3, ADAMTS14, VGF, PTN, ATG4C, COL6A2, QSOX2, AMH, SSC5D, VEGFC, WNT4, BMP7, MMP2, GNPTG, PLAT, ACAN, ANGPTL4, ADAMTS13, SERPINE1, ACP3, WNT5A, LGALS8, ULBP2, LAMA1, GAS6, COL9A1, CMTM7, UTP11, ICAM1, SULF2, CPN1, PCDHA10, PDZD2, ABHD15, MUC20, ADAMTS9, ANTXR2, FN1, TF, ADAMTS7, MIF, SERPINA3, C1orf54, ACP6, SRGN, EGFR, KITLG, IGFBP5, PCDHA4, THSD4, LRP8, ADCK1, CLU, PLXDC1, SERAC1, F12, STC1, ANXA2, IGF1, F5, VCAN, AMY2B, NPC2, ADAMTS15, CNP, ANGPT1, COPA, MMP14, C1orf56, APOD, ANOS1, AIMP1, PGF, LAMB4, PLAC1, PSAP, FAM3C, TENM1, SIGLEC10, AZGP1, LOXL2, DDR1, CTSD, DIPK2A, LAMA2, ADAMTSL5, TCN2, ST6GAL1, PRSS23, SERPINE2, C6orf120, FMOD, PCDHAC2, COL4A5, SFRP4, GNAS, LUM, TUFT1, PLA1A, METRNL, ISM2, BMP4, C1QL1, CD27, CGREF1, EMILIN1, ITIH4, SOD3, ST3GAL2, ABHD17B, GLIPR2, TXNDC16, ADA, ITIH5, GREM2, LNPEP, VEGFB, CRELD2, BMPER, RNASE4, ENOX1, GLIPR1, CCN2, PCOLCE2, SAMD1, TNFSF13B, IL1RAP, COL27A1, CNPY4, CMTM5, EMILIN3, GPI, OLFML3, SCG3, EPOR, C2, PXDN, OLFML2B, TIMP3, FREM2, MUC5B, PLXNB1, EMID1, MMP1, ANGPTL7, PTPRZ1, SERPINF1, HMCN1, DHRS13, DNAJC10, POSTN, CCDC134, THBS2, MATN2, PCSK6, CMTM3, LCAT, GDF15, MMP16, ADAMTS1, CHI3L2, NPTX2, IL6R, COL12A1, KDSR, ENPP1, DCN, ANGPTL5, EFNA4, PRDX4, FLRT2, GPC4, FSTL1, CCL28, C5, SPRING1, AGT, TIMP1, CCN1, ACHE, ACTN4, BMP6, DEFB126, UCN, LAMC1, COL11A2, CHADL, COL19A1, LPL, IGFBP3, CDA, MATN3, KIRREL3, HMOX1, AMACR, ENDOD1, RELN, GABBR1, C1QTNF6, SEMA3A, INHBA, PODNL1, MATN1, IL4R, ADAMTSL1, BDNF, MAMDC2, FCRLA, APLP1, COLQ, NCAM1, SPINK1, MMP8, PMCH, PDGFRL, IL13RA2, COL9A3, HSPD1, SMIM29, LIF, ARSJ, IFI30, ANGPTL2, CHL1, CFHR1, PRSS27, TGFB3, CXCL1, SCG2, PI15, C1QTNF3, LY96, APOLD1, SMPD1, NTN4, GDF11, EFNA5, UCN2, LYPD6, C16orf89, BMP2, MMP24, COL18A1, EGFLAM, CHRD, LIFR, ARSA, DGCR6, CST1, CRIM1, SEMA3C, OTOL1, LAMA4, PCOLCE, IL17D, LOXL3, BCAN, MATN4, NPTXR, IL12A, EPHB6, COL13A1, NHLRC3, C1S, PLA2G15, CLEC3B, C18orf54, CEACAM1, MR1, CD59, GPC3, VEGFA, PPT1, C1R, FGL2, LAMA5, NTN1, PEBP1, GRN, THBS1, TCN1, DNASE1, LTBP2, GHR, HAPLN3, GLB1L2, KCP, ADAMTS17, CST3, COL5A2, BMP1, PLBD1, COL15A1, ENTPD6, ADAMTSL4, FGF2, ST3GAL1, LAMB1, ENTPD1, CXCL9, IL15RA, BCHE, PCDHAC1, TFF3, NTNG2, PDGFC, VASN, NXPE3, CSF1, SELENON, FLRT1, LGI2, APOC1, HDGF, MST1, TNFRSF1B, FSTL3

Column: NIHMS664243-supplement-supp_table_1.xlsx-H3122_48h_Extracell_R-H3122_cells_treated_with_300nM_crizotinib_in_vitro_for_48h
Caption: genes were enriched for transcriptional regulators (Fig. 3a, b, Extended Data Fig. 3a, b, **Supplementary Table 1**)
Genes (316): TMPRSS2, FGFR2, ARTN, BDNF, IGFBP5, COL5A2, MSLN, UTP11, TNFRSF1A, C16orf89, LCN2, CHGB, PDGFB, TNFSF9, CDCP1, GAL, WNT9A, AGR2, MGAT4A, LUM, GPC4, C1RL, CTF1, MANF, GLA, PRSS3, COL4A5, KAZALD1, LDLR, LTBP2, SERPINA1, FGFBP1, TFF1, ADAMTS13, SLIT2, CHST9, TUBA4A, TCN1, TGFB1, SLIT1, FRAS1, NPNT, SLPI, CREG2, THSD4, NOG, MMP7, CRIM1, CILP2, LAMA3, MST1, WNT7B, LRP8, TXNDC16, F13A1, FXYD6, NTN4, LFNG, SPINK5, MEGF6, COL9A2, WNT4, PRLR, TNFRSF25, TIMP2, IL17RB, IGFL1, DNAJC10, SMIM29, LRG1, ADAMTS6, FGF9, FBLN5, ANOS1, HSD17B11, PCSK5, VWF, GHR, UCN2, TFPI2, MUC2, NTNG1, WFDC2, ADAMTS10, PDGFA, AMY2B, PEBP1, PTHLH, CXCL8, LIF, EPHA10, LAD1, IMPG1, DLL1, LY96, CDA, EREG, IGFBP6, SPATA6, ACTN1, CXCL17, HSD17B12, SULF1, PSG3, PCSK9, PDGFD, VWA2, ULBP2, MUC20, CCBE1, PLXNB1, ENDOD1, PRSS23, MSMB, VWCE, ST3GAL3, LRP2, COL12A1, PLA2G10, PRRG1, JAG1, GAS6, FLNA, CCL22, CRTAC1, NRP1, TNXB, ERBB3, DGCR6, SCGB3A1, APLN, MGP, NMB, COL4A4, VASH1, EDIL3, SPOCK3, IGFBP7, LTBP1, KLK11, ENTPD2, ZG16B, SPX, SMOC1, FLT1, SAAL1, MMP10, HAPLN3, MIF, ANXA2, SEMA3C, FAM3D, PRSS12, PLXDC1, TCTN1, SORL1, MATN3, VLDLR, SERPIND1, ALDOA, LOXL2, WNT5B, LOXL4, VSTM2A, FAM20A, MUC1, THBS1, TNFRSF18, COL4A3, RNASE4, ENPP5, INHBE, TMPRSS11E, ST3GAL1, CCN2, FN1, B2M, SECTM1, SCUBE3, TFRC, SERPINE2, FBLN7, THBD, PCDHA1, WNT7A, SMPD1, HBEGF, TNC, NPC2, LAMC2, EMID1, MMP17, CTSK, SPOCK1, NAV2, SMPDL3A, COL9A3, GLIPR2, PLAT, FJX1, OLFML2B, STX1A, COL7A1, IL6R, VWDE, LAMB3, BMP8A, GPI, PLAU, SERPINB5, IGF2, HSPD1, ACE, GPC3, LRSAM1, KLK12, COL21A1, CD163L1, C5, IL18BP, PCYOX1, PLA2R1, ADM2, CTSS, MUC5B, CFH, MMP19, SERPINE1, COL18A1, FBN2, WFIKKN1, PLAUR, PVR, CRISPLD1, ERBB2, PRSS1, LAMC1, EMILIN3, PAPLN, ANTXR2, YARS1, F3, THSD1, CREG1, CSF1, GSN, SRPX2, MUC13, GPIHBP1, TCN2, ACHE, TIMP3, MAPK15, F2R, SERPINF2, CHL1, PROS1, OLFML2A, THBS3, CALR, LGALS3, AMH, F2RL3, AREG, TIMP1, ADM, ISM1, BMP7, KIT, MATN2, SELENOP, DKK1, MMP24, VEGFA, ADAM22, NECTIN1, LIPG, MMP1, SFN, BMP3, CCDC70, PTPRZ1, IGFBP4, WFDC3, IGFBP3, AKR1B1, GDF15, GPX3, FGF19, COL28A1, IL4R, TNFSF10, C4BPB, STC2, CTHRC1, SEMA3F, BCAN, LAMB2, VGF, MASP2, CRISP3, LCAT, KLK10, MMRN2, HSD11B1L, F5, GLIPR1, ANG, LAMB1, RNASE1, FOLR1, TNFSF11, LGALS1, C2CD2, MYDGF, PRSS27
